Paper: PMC4252078
Source: Rummagene, which extracts columns of genes from supplementary tables. Genes are given as human symbols even where the study used another organism, and not in the table's order.

Column: pone.0113908.s004.xlsx-DeregulatedGenesHIVinteracting-Supplementary_table_1_Deregulated_genes_coding_for_proteins_with_well-characterized_interactions_with_HIV
Caption: the 440 strongly up-regulated genes, 36 encode for proteins with well-characterized interactions with HIV-1 (**Table S1**)  Up-regulated genes coding for proteins with well-characterized interactions with HIV-1. (XLSX)  Click here for additional data file
Genes (37): ACE ACTA2 ADCY4 BCL6 BDNF CCND1 CCR7 CD69 COL1A1 DMBT1 FCGR2A GPX7 GZMA HLA-DQB1 HLA-DRB1 ID1 IGFBP4 IL10 IL2RA LAMA3 LAMB3 LGALS1 LMNA MGAT5B NLRP1 NOS2 PDE10A PLAU PLCH2 SMAD7 SMPD1 SPTBN5 SYNPO TGFA TNFRSF10A TNFRSF10D TNFRSF1B

Column: pone.0113908.s006.xlsx-RibosomeBiogenesis_Genes-Unnamed_2
Caption: of Jurkat cells [20], with either suggested or demonstrated role in the ribosome biogenesis (**Table S3**)  Genes present in the nucleolar proteome of Jurkat cells [20] with a demonstrated or proposed role in ribosome biogenesis. (XLSX)  Click here for additional data file
Genes (44): BRIX1 DCAF13 DCHS1 DDX21 EBNA1BP2 EIF3A EIF4A3 EMG1 EXOSC10 EXOSC3 GAR1 GFM2 GTPBP4 HEATR1 IMP3 KRR1 MPHOSPH10 MRPS22 MRTO4 NHP2 NIP7 NOP10 NPC2 NSA2 RRBP1 RRP1 RRP1B RRP8 RRP9 RRS1 RSL1D1 SDAD1 SRP68 TBL3 URB1 URB2 UTP14A UTP18 UTP20 UTP6 WDR12 WDR3 WDR36 WDR43
